Source: Rummagene, which extracts columns of genes from supplementary tables. Genes are given as human symbols even where the study used another organism, and not in the table's order.

Genes (32): MYOT, MAP6, CRYAB, DCX, CNTN2, LMOD3, DSCAML1, ELAVL4, ERBB3, HTR2A, NEB, PROX1, MYH7, SLIT1, EPHA4, INA, SEMA3D, DCC, KCTD12, AMIGO1, NACA, MAP2, NEUROG2, NEFL, DPYSL5, FSTL4, PTPRZ1, ANK2, MYOM2, RELN, FHOD3, TNNI2
Column: 41467_2023_43795_MOESM8_ESM.xlsx-Data_S6-Unnamed_14; 41467_2023_43795_MOESM8_ESM.xlsx-Data_S6-Unnamed_16
Caption: from multiple AGTR1-/- and ACE-/- d24 organoids and their respective ICs from several batches. **6**  Supplementary Data 6

Genes (85): LRRC32, CCL2, C3, PCDH17, IGFBP3, SIPA1, NFKBIZ, NPHS1, SDC2, CXCL2, HAPLN3, BCAR1, PCDH10, CDC42EP1, PTGS2, GAS6, SOCS3, FOXC1, CTNNAL1, CSF1, LAMC3, LRRC4, ANGPTL4, JUNB, CLDN8, SPON2, ID1, CXCL8, IL7R, TNFRSF12A, THBS1, CCN2, ETS1, ZC3H12A, EGR3, CCN1, MAFB, ERF, HBEGF, CSRP1, ANXA1, PCDH11X, B2M, WT1, ICAM1, FBLN2, DLL4, LOXL1, FBLIM1, MCAM, TNFAIP3, COL22A1, PALS1, EFNB2, PTGER4, RHOB, EPHA2, SMAD6, SH2B3, SERPINE1, MICAL2, CLDN5, NECTIN2, IRF1, DUSP10, CDH5, ERRFI1, LYN, SOX17, LMO2, ADORA2A, STON1-GTF2A1L, ADM, ZBTB1, STAB1, DUSP5, AJUBA, CHST2, ENPEP, HLX, EGR2, LIF, PIEZO1, SMAD7, NFKBIA
Column: 41467_2023_43795_MOESM7_ESM.xlsx-Data_S5-Unnamed_15
Caption: from multiple AGTR1-/- and ACE-/- d24 organoids and their respective ICs from several batches. 642**5**  Supplementary Data 5

Genes (84): ADORA2A, ADM, LOXL1, LYN, IL7R, SMAD6, CSF1, CLDN5, CLDN8, PCDH11X, AJUBA, PCDH10, ID1, FBLN2, ZBTB1, SH2B3, SERPINE1, NFKBIZ, CXCL8, CCL2, STAB1, THBS1, SDC2, CTNNAL1, DUSP10, SOCS3, NPHS1, JUNB, SOX17, BCAR1, C3, DLL4, WT1, ICAM1, CHST2, ENPEP, LIF, ERF, ANXA1, IGFBP3, CCN2, HAPLN3, SPON2, STON1-GTF2A1L, TNFRSF12A, EGR2, CXCL2, MAFB, COL22A1, PCDH17, CDC42EP1, ETS1, SIPA1, EGR3, LRRC32, ZC3H12A, DUSP5, NECTIN2, HLX, PTGER4, ERRFI1, CDH5, CSRP1, LAMC3, MICAL2, SMAD7, CCN1, TNFAIP3, IRF1, NFKBIA, PIEZO1, GAS6, FBLIM1, LMO2, PTGS2, EPHA2, LRRC4, PALS1, EFNB2, MCAM, FOXC1, RHOB, HBEGF, ANGPTL4
Column: 41467_2023_43795_MOESM7_ESM.xlsx-Data_S5-Unnamed_17
Caption: from multiple AGTR1-/- and ACE-/- d24 organoids and their respective ICs from several batches. 642**5**  Supplementary Data 5

Genes (94): DLL3, IGF1, EFNB2, ADM, IL34, NEUROD4, NELL1, ISG15, ANGPTL4, TNFRSF12A, ZBTB1, CYP2J2, DIAPH3, IER3, CLDN5, CCN3, MAP6, PTPRZ1, HTR2A, ETS1, MAFF, CSF1, SMAD6, AGTR2, PROX1, CCN1, ASCL1, NFKBIZ, RELN, SLIT1, MYH11, SMAD7, LIF, HLX, LYN, IGFBP3, KLF10, CDKN2B, HAS2, SOX17, ZFP36, IRS2, DLL4, LRRC8A, PIEZO1, CNTN2, GAS6, CASS4, PTGER4, CREB5, SGK1, MAFB, CEBPD, RELB, DUSP10, SDC2, TMEM64, MAFK, PTGS2, PRL, IL7R, ICAM1, SKIL, MAPK11, ZC3H12A, EPHA4, CCN2, SOCS3, FOXC1, SERPINE1, JDP2, MAF, CSRP1, GDF10, CCL2, LMOD3, ZBTB46, WIF1, IRF1, ERRFI1, NEUROG2, AMIGO1, JUNB, CDH5, BCAR1, ANXA1, FOSL2, INSM1, ID1, NEFL, DCX, EGR3, EGR2, C3
Column: 41467_2023_43795_MOESM6_ESM.xlsx-Data_S4-Unnamed_15
Caption: underlying pathomechanism of AR-RTD. We performed bulk RNA sequencing from multiple AGTR1-/- and ACE-/- d2**4**  Supplementary Data 4

Genes (92): PTGS2, DCX, NELL1, ETS1, PTGER4, FOXC1, HLX, WIF1, CYP2J2, SERPINE1, HAS2, CSRP1, JUNB, SKIL, IL34, CDH5, CDKN2B, IRS2, PTPRZ1, JDP2, ADM, RELN, DIAPH3, EGR3, DUSP10, SMAD7, SMAD6, CLDN5, GDF10, IL7R, RELB, HTR2A, ZC3H12A, C3, EFNB2, CSF1, EPHA4, AGTR2, AMIGO1, SOX17, MAP6, MAFB, ID1, ICAM1, ZBTB1, IGFBP3, ERRFI1, CCN3, ASCL1, MAFF, ANXA1, SOCS3, CCL2, NEUROD4, MAFK, LRRC8A, LMOD3, ISG15, TNFRSF12A, CNTN2, MAPK11, CASS4, NEFL, BCAR1, CREB5, FOSL2, SGK1, PRL, MAF, PIEZO1, INSM1, CEBPD, ANGPTL4, LIF, IRF1, PROX1, NEUROG2, SDC2, CCN1, LYN, SLIT1, ZFP36, TMEM64, DLL4, KLF10, NFKBIZ, EGR2, DLL3, GAS6, IGF1, ZBTB46, CCN2
Column: 41467_2023_43795_MOESM6_ESM.xlsx-Data_S4-Unnamed_17
Caption: underlying pathomechanism of AR-RTD. We performed bulk RNA sequencing from multiple AGTR1-/- and ACE-/- d2**4**  Supplementary Data 4

Genes (1838): KLHL29, PDE3A, TNNT1, PPME1, KIRREL2, S100A3, ABCF2-H2BK1, RTL1, ICAM2, CCNP, ITGB6, PTGER4, CDKN1B, ENDOD1, MCUB, ZNF57, TRIM4, ITIH5, RAB19, CDCA7, PDK1, PDE1A, SVIL, GNG13, GABRA3, SCN3B, AMOT, ZNF239, SYNPO2, PHKA1, AKAP6, NACA, ENO2, MYL2, CPT1A, ANKRD65, SYNPO, P2RX3, SFRP2, CDH8, ITGB1BP2, PIK3IP1, CASP4, TYRO3, C2CD4B, PLN, SERPINB8, ENKD1, ORC1, PLA2R1, SPARCL1, TOX, DIPK1A, SPOCD1, ZNF619, FGF9, CCDC85C, NOX4, SPON2, TTC3, GDF5, OLFM3, PPP1R13L, ASB12, INTS9, NEB, PCDHGA8, FOXN1, NENF, NR1D2, C1orf105, DRP2, SLC6A5, PRSS12, SLC15A1, H2AC13, ARMH4, MAMDC2, WNT16, S100B, MLKL, RASAL1, BEST3, ZNF280B, DCLK1, FOXC1, SQOR, MYH7, NRN1, MOCOS, C3, COL19A1, CAVIN3, SLC26A7, ZNF221, ZFHX4, OAS3, NLRC5, OSBPL6, RPL12, PPM1D, TUBA4A, LRRC61, PDLIM2, CDON, KIAA1549L, TSSC4, LMO7, PALS1, SEMA3G, OLIG3, BMX, H2BC7, S1PR1, QSER1, HSD11B2, SEPTIN4, PDE1C, H1-1, METRNL, TMEM196, ADGRV1, ZNF607, TMEM204, NEDD9, CDR2, CRB2, TRIM11, PRPH2, ANXA1, ZNF106, FBLN7, NAV3, RHBDL3, UNC5C, POLA1, GRIN1, KCNQ3, NAV2, RBMS1, ERRFI1, KCP, PPP1R16A, ABAT, GABRE, SOWAHB, KYAT1, ADH1C, COQ10B, ADAM7, A2M, CARD6, CHRDL1, FLT1, PALMD, LAMB2, KCNH2, CSRP1, HNRNPA1, SH2B3, DUSP1, LMO2, BMERB1, PGA5, RBMS3, NBEA, TCIRG1, DNAH17, FOS, RPL31, SETD7, BTNL9, MTCL3, CNTFR, MAFG, UBALD1, PGF, CPZ, AKR1C1, LRRC69, TRIB1, TEAD4, SLFN12, TGFBI, TRIM45, CD40, IGFBP4, ELAPOR1, VSIG2, HMGCS2, SERPINB1, PLVAP, SERINC5, TMEM252, LOC728392, TRPC5OS, TPPP3, ATP1A3, SLC29A2, FPGT-TNNI3K, NT5E, ICAM1, ABCC3, ADGRG2, STON1-GTF2A1L, ALDH1A3, SYNJ2, ASCL1, CPB1, AP1S3, SPSB1, H4C13, MAFB, MYL1, PKIG, PRDM1, CD163L1, KLHL38, LRATD1, NPHS1, MYO1A, DGKI, NR4A3, PAX7, PRDM12, PLEKHG7, EPSTI1, C10orf90, MNMIP1, MAP3K8, CARMIL2, DCUN1D3, SEMA6A, SCAND1, DNAJB9, GFRA3, CEBPD, ATP2B3, NCALD, HAS2, CDCP1, SIRPB2, STK17B, GATA3, SKA3, CENPF, DIPK2B, TBXAS1, DAPL1, CXorf65, PYGL, LEFTY1, AGRN, IL17D, SLC4A8, KCNN3, SYTL1, FGFBP3, DOCK4, TCEANC, PLA2G15, SUN2, MAPK4, TSPAN4, SGCD, ZNF732, TLL1, LRRC8A, PHLDA3, IGFBP7, TRIM8, MXRA8, ARHGDIB, PCYT1B, TRIM75, CD226, CHRNA6, SLF2, SRPX2, SDK2, WNK4, TMEM151A, P3H2, CITED2, CLDN8, BOK, ST3GAL1, ZCCHC18, NIBAN2, ARHGEF2, GP1BB, NHSL1, TNFSF4, ANO5, PLXND1, CD93, PPP1R3A, NRG1, HES4, ITPRIPL1, TRPV2, TMEM150C, SACS, RYR3, DSC2, MYH2, SLC17A6, C1S, EPOR, DHH, DMRTA1, SLC22A23, RPL36A, SLC2A3, EYA4, SLC5A10, LRRTM3, SMTNL1, MEST, DCBLD2, CTCFL, ADH1B, TRIM63, MLXIP, ZIC3, RSPH10B, FBXL3, HGF, SPX, TMEM255A, SPHK1, PEX5L, POU3F4, SV2B, CAPN6, CELF3, SERPINI1, PKIA, MAGI2, PDGFB, BDH1, DSC1, GRIA2, BIRC3, LPAR4, MDGA2, SNTB1, CLXN, STPG3, TAGLN3, MMP23B, SLCO1C1, LRRC4, CXCL10, SHE, DMBT1, PRKCB, SORBS1, SEPTIN3, S100A13, PTGDR2, FOXD1, NPNT, MYH13, INAFM1, CTRB1, MEF2C, MAGED4, DIAPH3, CDH13, FOXB1, FOSL2, MIA, PDE2A, TNNC2, PIK3C2B, MPPED2, PACSIN1, H2BC11, GLIPR1, FLVCR2, NCAN, ADRA1D, NPTX1, ROBO4, SLIT1, BTG2, S100A1, MYF5, ELP3, TGFBR3, INHBA, FRAT2, SLC16A1, GIMAP1, CLEC3B, LPAR5, ZNF488, CAVIN2, KISS1R, EFNB1, GJA5, RTL9, SAMD9L, DAPP1, ITGA3, NCAM2, BATF3, TSPAN8, TAP1, OLFM1, SRRM4, HCN1, IRS2, CLCN4, NEUROG1, VSTM5, PRRT1, HEPACAM, PCDH11X, GLRA2, NECTIN2, MYMK, TENT5C, MLLT3, ROPN1L, SERTM1, ETS1, POTEE, SGK1, MAP3K3, HHIP, NYAP2, ADM, CILP2, TMEM97, BNC1, BTBD17, TCTA, NKAIN2, GABBR2, C7orf33, LOC112694756, TRPC5, PGAP4, IL12RB2, HECW2, CYP2J2, NPHS2, SLC10A3, COL22A1, TUBA1A, SOST, PROX1, ALKBH2, APELA, GRIK5, DUSP2, EXOC3L2, SERINC1, CD69, WWC2, FAM162B, LGR5, TMEM200B, RPL27A, SLC5A7, CKM, ARHGAP29, LOXL1, UPP1, FIGNL2, MAP2, DDIAS, ADAT2, FCGBP, LRFN2, ANKFN1, SHOX2, LIF, KMO, LIMS4, TRIB2, FBLN2, UBALD2, MAGT1, COLGALT2, PARM1, SLC38A10, FCRLA, BCAR1, RBFOX1, TNS2, CCDC187, KCNH5, IFITM1, GIMAP4, ID4, ERF, LGI2, PKD1, PRDM6, IL7R, KDR, LMOD3, CYGB, LAPTM5, CCM2L, NIN, KLHDC8B, BORCS7, IER2, PHLDB3, NIPAL4, ANGPTL4, EPAS1, HS6ST1, LRRC10B, ZBTB7C, DOCK5, STOX2, CXCL2, C10orf71, RPL10, ABI3, OR7A5, TJP1, MATN3, FOXS1, C4B, NUAK2, CASS4, BCL2L2-PABPN1, SLC3A2, BTBD19, LPCAT2, PKDREJ, CREG2, KIF24, EYA1, ZFP36, LAMA5, APOC1, ANXA2R, CPAMD8, ARHGAP36, CBLN4, DBX1, SCARF1, NPR1, ZNF804A, RPS4X, RASGEF1B, TNIK, TLN2, TRPV6, GNAT3, ACTN1, RAPGEF3, CAV2, STAC, SNCAIP, B3GAT3, CLTB, COL4A1, RASIP1, POLD4, MAGEL2, IFFO2, PCDHGA9, RNF144B, KRT8, CNTNAP1, ARAP2, CDKN2B, SCNN1B, PRMT6, SEMA3D, GMFG, INSYN1, MYOM3, STEAP1B, MCAM, SLC38A5, NOS3, GAR1, IGFBP3, RASGRP3, SLC27A6, MAS1, FPGT, TMPRSS15, RGS10, CBX6, DCC, MCL1, EPDR1, COL6A6, ANO1, WSCD1, LRRC38, NRG4, CIMAP1B, RPS11, SERPINB9, SLC17A9, ADCY4, ATF3, KIRREL1, SORCS3, NEXN, SLITRK1, CXXC5, MC1R, CSRNP1, CHODL, PAPSS2, RASGRP2, SBSPON, MLN, CCDC136, AKR1C2, EDA2R, SLC38A1, SHC1, GRK3, GPM6B, APLN, CD151, CDA, MAP6, SOHLH2, PRRG3, H4C5, UNC5A, F3, TUBB2B, TMEM259, IL13RA1, SIGLEC9, MYBPC2, ZNF454, FBXO33, F2R, C7, ALX4, RBM20, ELL2, HTR2A, HAPLN3, ASB2, TAGLN, STAB1, CELF2, SKIL, C9orf152, MTHFD1, PRL, EGFL6, GASK1B, PTGES3L, TCF21, E2F8, UCP2, IGFBPL1, ANGPTL3, CGREF1, TFCP2, RDH12, NACC2, SYTL5, CFAP119, FURIN, HAP1, TIE1, SOX17, ZACN, ADAM12, SOBP, NR5A2, DISP1, KSR1, L1TD1, FGD4, LAYN, MAP1A, TUBA8, GBP2, TINAGL1, SH3GL3, BCL6B, MST1, NAGS, PCOLCE2, SLC48A1, TREH, MCF2, CREBRF, CRTAC1, GABRA5, PIEZO1, CELF5, RERG, CACNA2D1, CXCL5, GSTA1, CDH5, RIPPLY1, NSG2, PDLIM1, MRO, ESM1, MAG, CFAP74, CNTN2, ALS2CL, IL1A, DNAJB4, GPR156, CPEB1, FBXL15, CLVS2, SLC8A2, ZNF438, MINAR1, PLEKHG6, OTUB2, HUNK, SDS, KRT18, FIGNL1, EGR3, ZFHX3, FHOD3, MYPN, CREB5, FRS2, MYRIP, OSMR, GCLM, BLID, PADI2, IFITM10, CETP, SERINC2, EPPK1, PRR16, OTUD1, RPL27, PER3, PRRX1, CCL8, STK26, WDR44, PAK3, WNT3A, MYH4, GRK5, ADRA2B, IKBKE, WIF1, AQP7, CACNA1E, CTNNA3, HOXB9, TSPAN2, LONRF2, IRF8, SCD, SAMD11, TP53I11, CYP24A1, HPSE2, NEFL, WFIKKN1, CLCN5, CEACAM16, NETO1, COQ3, ARFGEF3, B3GNT2, NCAM1, FILIP1, TMDD1, GSG1L, PTPN7, MYF6, LCNL1, TSPAN7, CDK15, LRRN1, IRF1, PCDH8, DLL3, ADGRL4, S100A6, ACTA2, FBXO10, MAP3K5, SLC6A6, KBTBD13, HHEX, RIPOR1, JAM3, CEP128, RPL11, SLAMF8, PELI1, PPP1R3C, FHL2, JAZF1, PTGS2, FOXC2, ADGRG5, LY6G5B, CRIM1, HPGD, TMEM87A, GOLGA8M, ABCA4, NLRP1, TLE2, FBXL8, YPEL1, SACK1G, ANKRD44, DOCK8, PROSER2, JPH1, MYOT, SPACA6, OR1I1, SLIT3, DUSP5, KLF10, GABRQ, LAMP3, SPARC, CARTPT, GSAP, GRIP2, TFPI, RFPL2, AIF1, PDK4, NPAS1, IRAK3, DPYSL5, CDK5R1, CHRM2, MAP3K11, TDO2, CALHM5, HEXIM1, SIPA1, XKR7, PIM3, PLEKHH3, GRIK2, TRPC4, LRG1, GNAZ, SEPTIN5, ATP2B1, SPHKAP, NECAB1, KCNJ2, H2BC14, HEPHL1, ASB4, TEKTIP1, MXD1, SCN5A, GPR68, GABRB3, THSD4, AGTR2, PPP1R16B, H3C12, CHSY3, ACTG2, SLC18A3, RPL29, ADGRG6, CHST7, KERA, NELL1, MCC, HACL2, SLC52A2, ZNF892, TMEM278, NHLH1, CDR2L, LIMS1, FOLH1, RRAGD, SLC16A9, KLRB1, FBLN5, NDNF, TMEM131L, LIMK2, RASL11A, INHBE, GIMAP8, FOXH1, H2BC21, SCUBE1, WT1, BMPER, DRGX, MAP3K12, LIFR, TRIM47, SLC41A2, CNTN1, CAMK2A, RELN, NRGN, C17orf78, EIF2S3, LYN, ONECUT1, MGP, ANGPTL6, WNT8B, NME3, CCIN, ITGA11, GPR176, NFKBIA, ANXA6, ADAMTSL4, CCN1, JAM2, FDXR, BDKRB2, GIMAP6, SFXN5, GEM, EPHA2, ADD2, FRMD3, ABCG2, RSPO4, PTCHD1, SEPTIN6, CSRP3, BGN, KANK3, TGFB2, STT3B, MAFF, PTH1R, EPHB3, FABP3, PLSCR1, ACTN2, CAPN12, GJA4, UNC5B, TMTC1, ADPRM, BST2, CDH23, ACTA1, DOK4, ABLIM3, FAM78A, CXCL12, H2BC15, P2RX6, FSTL3, FES, NFKBIE, TET1, GRAP, TM4SF18, ASPN, SLITRK6, GPRC5A, FAM131B, APOBEC3G, FAIM2, ARPC1B, C2, LBH, VWA3A, OLR1, RIOX2, SNED1, EVA1B, TM4SF1, TLX3, KRTAP3-2, CHRNA3, RPS27, IGLON5, ELAVL3, PARP10, DPT, PDE6B, LAMB4, FIBCD1, ARRB1, NSG1, MYH3, LTBP4, PEG10, TNFSF10, DPF3, ZNF280C, SCARF2, PCDH17, DNAJB13, PGA4, CFAP107, SP140L, IL11, QDPR, TANC2, VLDLR, PLCL1, FUT6, TGFB1, DGKB, NHLH2, ADAP1, CRYAB, AMIGO1, BDNF, ZFP36L2, EGFL7, TGM2, GDF10, KRT81, TSPOAP1, PLPPR4, ZNF524, H2BC18, POTEF, GPR183, HSPG2, SERPINF1, GAB3, ISL1, PPP1R3B, ACAT2, AADAC, ECRG4, ITM2A, ELAVL4, MAMLD1, AQP3, LTBR, TLCD3B, CCN2, INHBB, LAMA2, APOO, CBLN1, FRMD1, H2BC10, PSTPIP2, TMEM266, EOGT, H2BC9, COA7, DUSP23, LAMC3, KCNE5, CALN1, LASP1NB, TAL1, FOXD4L5, LYPD6, RGS5, RPL6, MRGPRF, HELZ2, MYOM1, SEMA4C, CSPG5, EYA2, EMILIN3, MYLK4, THBS1, KCTD12, TMEM184A, EPHX4, MLIP, COL13A1, FAM9B, KCNMA1, CAMKV, KLK6, CHRNB4, SCRT2, FGF1, STUM, LYAR, COXFA4L2, PHETA1, TXLNB, RET, EXPH5, CDC14A, H2BC13, GRIN2C, GADD45B, PRKAB2, CRABP1, TUFT1, TOR1AIP1, ST6GALNAC3, CLEC4M, AKAP5, KCNQ1, SALL3, INF2, GGT6, ZFP3, IFIT3, SLX1B, SDK1, SOCS3, HS3ST3B1, TBX15, IHH, CNNM1, SH2D3C, RPS15A, SIX5, ARAP3, ROM1, IRAK2, H2BW2, SLC22A3, HOXD1, ZNF555, CPE, APOA1, MSRB3, MARCO, BCL11A, SOWAHC, IER5L, EPCIP, THSD7A, RBP7, CHI3L1, ZNF536, TSPAN5, MRAP2, LCA5, MMP14, TMC8, SERTAD1, THBS2, RTN4IP1, SCARA5, ZBTB10, KIF1A, C2CD4C, ADAMTS17, KIAA1549, GLT1D1, KRT86, TMEM35A, PIK3CG, VSTM4, AHNAK2, CNOT6L, ALOX15, BMP5, PRSS23, WDR49, RBM39, APOBEC3D, CLIC5, ARHGEF6, FNDC1, DUSP10, MAB21L2, SPTB, SPDYE17, NHERF2, GRIN3B, NR2F6, NPW, PIEZO2, ATP6V0B, C1QL1, LRRC3B, NEUROD4, ERBB3, FAHD2B, TNFRSF4, DSCAM, CASZ1, MAFK, LASP1, FOXD2, CNTNAP5, SLCO1A2, BNC2, MTURN, LEFTY2, NCCRP1, AJUBA, PRKAA2, DOCK3, MICAL2, FBP2, F13A1, ST8SIA2, PTPRZ1, KRT7, H3C3, TST, TSHZ3, THSD1, PLAAT1, CCBE1, PTPRQ, EML3, NEUROG2, KIF19, RNASE1, HMCN2, GPR4, PROCR, DIO2, EPHB6, SH2D4A, PCDH1, GNAL, TMEM178B, SOX5, ZNF736, HOXC11, ARHGEF17, RFX7, EXOC3L4, ELF4, LOC122455342, IL3RA, SLCO2B1, CMKLR1, PECAM1, MYLK, RBM7, ABTB1, CLEC1B, ELAVL2, IL4I1, RUNX2, POU3F2, RPL32, TIMM9, PRKX, CRACDL, RPL36A-HNRNPH2, AGTR1, TTLL7, PLEK2, SLITRK3, DOCK10, SHH, SRGAP3, C9orf153, MMP9, WDR86, ZNF248, CHRD, ZNF883, VWF, SNRPE, RPL38, TMEM108, KCNMB1, TNFRSF10D, FBXL22, DEPP1, VAMP5, SDC2, PRND, CTRL, TBXA2R, SLC30A1, NRIP2, HCAR1, PAX9, CD22, ITPRID2, COMTD1, CFAP161, CKS2, TMEM225B, HOPX, SH3BGR, MXRA5, ZNF680, ADORA2B, VEGFC, UBD, PPP1R17, ATP8B3, CRACR2A, PCDHA5, IL1R1, OVGP1, DDIT4L, GALNT12, SERPINE1, PRX, IL34, FAM89A, ATP1A2, FMN1, SYDE1, TP63, EFNB2, SPMIP1, FJX1, ANKRD29, GATA6, FAM229A, PPP2R2B, NOTCH2NLC, GPRC5B, COBL, PTPRO, DACT2, CRYGN, GULP1, MYH8, HLX, ZSCAN23, TMEM177, SPOCK1, PELO, EGR1, COL25A1, ALG10B, SERPIND1, ISG15, C20orf204, CPA6, CAV1, ESAM, SNCG, RCSD1, CTNNAL1, FAM13C, PIP4K2A, EGR2, FILIP1L, ARMCX2, HNRNPA1L3, ITGAV, CLDN15, FADS6, PLEKHG3, MYH6, TTF2, DLL4, ALDOA, PDE7B, SELENOF, ISM1, LRRC32, NEUROD1, TCEAL7, NEFM, DMD, LRRC36, LRIG1, VMP1, ARC, INKA2, EXOC3L1, IL33, H2AJ, DENND1B, SYN2, FLRT1, SCG3, TMEM182, SCN4A, ISOC1, DNAAF1, RELB, CXCL8, LRRC73, PTN, MYT1, TAC3, CSF2RB, PCDH10, B2M, PHACTR1, C8orf58, DSP, RPL14, HBEGF, HTRA1, S1PR5, KCNQ4, C11orf71, CDH7, ZIC4, IQSEC3, DNMBP, DDN, AUTS2, CHAT, ITGA1, C16orf89, H2BC8, EIF3L, MMP7, ERAP2, DYNLT4, THBD, EFNA3, GJA3, B3GALT2, HOXC5, CALY, WNT2B, ATP2A3, SLC35F3, MYO1E, PGM1, TCIM, RAB31, TENM1, RACK1, ST3GAL6, CCL1, IGFBP1, KLHL30, ABO, TMEM132A, ACAN, HIPK3, B3GNT4, AKNAD1, TRAPPC2, CDC42EP1, TCEAL5, HIP1, CHRNE, HOMER2, EN1, RIMKLA, TNFSF18, LRRC8C, SETBP1, RAB3A, ZNF483, FSD2, CDO1, IQGAP2, NFIB, CSGALNACT1, FBLIM1, HAS1, ENPEP, NTRK3, PPM1L, GXYLT2, PXDC1, IQCJ, SULF2, LCP1, PPM1E, CUX2, GRID2, GFRA1, VEGFA, SCN3A, RELT, IGSF22, GDF6, INPP4B, HIVEP3, FAM124B, EPB41L3, OLFM4, PDE4A, PLP1, STYXL2, SMAD7, TNNT2, DLX2, RGS8, NIPSNAP3B, CCDC74A, TRADD, TMSB15B, TEX2, ANXA2, USP13, STK10, LRRN3, KCNA5, FCMR, FOXL1, PNMA1, KLHL6, NELL2, PCSK2, BMP2, TNFRSF8, TMEM54, VASH2, PARP12, DCX, IL6ST, INSM1, MSL3B, COL4A2, ZNF138, POLA2, ZEB1, WFDC1, TCF4, AOC3, KCND3, IGF1, RAB43, ZNF77, TRPM5, CDH20, C11orf96, TAFA1, C14orf132, PLXNA2, TRPA1, CBFA2T3, CACNG5, NEDD4L, TBC1D30, ABLIM2, HRK, RNF19A, SYNC, CXCL6, SQSTM1, RPS24, GNAO1, KCNB2, ST18, TAC1, AVPR1B, NPPB, ENG, CCDC159, DEPDC7, AFAP1L1, USHBP1, WFIKKN2, CARD10, SLC16A14, IL2RB, TGFB3, FAM24B, CFAP45, PSD, CBX4, NRP1, FAM240C, NLRC3, MID1, CAVIN1, PENK, TIPE1, SORBS3, GRAMD1B, CD34, SHISAL1, ZNF283, PCDH12, SNAI2, RSPH4A, CADM3, NR5A1, CCDC177, TMEM64, FRMPD1, CAPS, PFDN2, NEIL3, CLVS1, CACNG1, SMOC2, C3orf70, PCDHA11, NAT8, FGF10, CLEC14A, NPR3, CPXM1, ZNF616, SYCE2, MACF1, BCL11B, PGM5, MCMDC2, ZNF560, MYH7B, MBNL2, LPA, SOX13, TACR3, SH3RF2, KCNK2, ALDH1B1, TENT5B, ID1, ZFTA, PLD1, CNGA3, P2RY14, SH2D3A, PODXL, MYOCD, TIPARP, PLCD3, NTNG1, AMPH, MRC2, MAMSTR, MYCT1, CXCL1, FSTL4, POU4F1, CENPVL3, DAAM1, GABPB2, JAK3, ZIC2, RIMS3, SSPN, PCDH19, CAP2, BST1, IFITM3, MXD4, KLKB1, KANK4, C17orf107, GAS6, TNFRSF1B, EEF1A2, PLAC8, FBXL14, RNASEH2C, PI15, TUB, BTN3A1, GAD1, FAM174A, FOSB, GMPR, CNN1, SPATA2L, PIK3R6, CD109, ABCA1, TNFRSF12A, ZNF85, PRRT2, ST6GALNAC2, TMEM178A, CCL2, CDIPT, HTR6, CSPG4, SLC7A3, SLC6A4, RILP, CBLN2, LHX6, ARHGEF15, ZC3H12A, KAT2B, SOX21, RALGPS2, ADORA2A, SLC66A3, RHOB, SFXN2, BMP6, NXPH2, REPS2, TRNP1, MPC1, SMTN, LAMB3, NAB2, KLHL31, IL6R, SFMBT2, TMC7, FOXN4, CCN3, RTN4RL2, TLR7, HAPLN2, LATS2, CHST2, BLCAP, FLT4, CHST11, CCR10, PARP16, XPO4, LHX5, HSBP1L1, BAIAP2, CSF1, CRHR2, TMEM217, SMCO3, STAT1, KLHL13, NFKBIZ, RXRG, RNASE7, KRT25, ITGB3, CEBPB, TMEM131, EEF1G, TCF23, USP11, AXDND1, PTPRB, SLX1A, PAPPA2, CRIP2, AMHR2, TMEM40, PKD2L1, ZNF462, CACNG7, ZBTB46, LOC102724200, LRRIQ3, TNFAIP3, EDN1, SEMA3B, ADAM15, UBTD1, RNF157, SLC25A53, ITIH3, LRP5, GFRAL, VSIR, PARD6G, KCNJ11, NTRK2, S100A2, REEP1, INA, BRINP2, KLF6, CAVIN4, EPHA4, GATA5, GOT1, MAF, SMAD6, CATIP, PANK4, RAB9B, PLAU, DNAJC15, FRMD8, ACVRL1, ANK2, TESC, STMN2, NHS, JDP2, GADD45A, ZBTB1, MAPK11, SHANK3, HOXD11, TMOD1, CLDN5, SPOCK2, TDRD5, HRG, MMRN2, SERTM2, RGS3, SH3BP5, SOX18, SP6, OPCML, HRC, NCOA1, ERO1B, MROH1, CLCN1, NUDT4B, NNMT, MAST1, ARK2C, BMP7, NRARP, CYB5R1, SYTL3, NFE2L3, ZFP62, COL15A1, RYR2, ADAP2, ANOS1, DSCAML1, CPLX2, JUNB, COL24A1, YPEL5, PAG1, UTF1, ANGPT1, CDC20B, CD247, SCNN1D, SHFL
Column: 41467_2023_43795_MOESM9_ESM.xlsx-Data_S7-Table_S7_contains_all_shared_btach_corrected_genes_in_RAAS_mutants_and_the_CPN_in_the_smaple
Caption: batches. 6425 DEG were present in AGTR1-/- relative to IC (Supplemental Data S1), and 2,**7**  Supplementary Data 7

Paper: PMC10710424 (part 1 of 3)
